Paper: PMC8549315
Source: Rummagene, which extracts columns of genes from supplementary tables. Genes are given as human symbols even where the study used another organism, and not in the table's order.

Column: 41065_2021_Article_204.nxml--Gene_name
Caption: To understand the molecular characterization of ADO**2**  Summary of the candidate proteins from proteomic profilePAICSAPOA4IMPDH2MDH1ADSLNAP1L1PDCD6IPCNDP2GPIPGK1COPG1LMNALDHAPGAM1DYNLL1
Genes (15): ADSL, APOA4, CNDP2, COPG1, DYNLL1, GPI, IMPDH2, LDHA, LMNA, MDH1, NAP1L1, PAICS, PDCD6IP, PGAM1, PGK1

Column: 41065_2021_204_MOESM1_ESM.docx-2-Gene_Name
Caption: was generated, and an average of 373,042,278 raw reads for each cell line (Table S**1**)  Additional file 1
Genes (9): ATP6V0A4, ATP6V1B1, ATP6V1C2, ATP6V1G3, CLCN7, CSF1, LILRA6, LILRB3, TNFRSF11A
